Source: Rummagene, which extracts columns of genes from supplementary tables. Genes are given as human symbols even where the study used another organism, and not in the table's order.

Genes (5): S1PR3, S1PR4, S1PR5, S1PR1, S1PR2
Column: v1.xml-Table_1-Receptor

Paper: PMC4865951
